Gene lists read by software from the paper's tables and supplementary files (Rummagene). Names were converted to human gene symbols, whatever the organism studied; row order is not kept.

Genes (24): IFI44L FAM89A IFIT1 SLPI OTOF TNF IFI27 IFIT3 UPB1 RSAD2 GAPDH S100PBP IFNB1 YWHAZ PPIA PTPN20 MX1 RPL32 STING1 HPRT1 PI3 IL6 TMEM119 CRP
Column: pone.0256106.s002.docx-0-Gene
Caption: were previously optimized [24]. Detailed primer information for all assays used is summarized in **S1 Table**  Sequences and assay conditions of primer pairs.(DOCX)  Click here for additional data file

Paper: PMC8459988
